Paper: PMC7792089
Source: Rummagene, which extracts columns of genes from supplementary tables. Genes are given as human symbols even where the study used another organism, and not in the table's order.

Column: 12859_2020_Article_3942.nxml--RBPs; 12859_2020_Article_3942.nxml--Literature
Caption: they are included in the CircInteractome (circRNA interactome database) database. As shown in Table **3**  Seven RBPs involved in human disease by interacting with circRNAsPMIDAGO2AUF1EIF4A3FUSIGF2BP3MOV10QKI
Genes (7): FUS EIF4A3 IGF2BP3 HNRNPD AGO2 MOV10 QKI
